Paper: PMC10790483
Source: Rummagene, which extracts columns of genes from supplementary tables. Genes are given as human symbols even where the study used another organism, and not in the table's order.

Column: 12885_2023_Article_11442.nxml-Table_4-Unnamed_0
Genes (21): CDH1, MYC, CDKN2A, MDM4, PIK3C2B, PTEN, MTAP, FGF19, ZNF217, TBX3, CDKN2B, SF3B1, ZNF703, SDHA, NSD3, FGF3, TP53, FGFR1, FGF4, PIK3CA, IKBKE
